Source: Rummagene, which extracts columns of genes from supplementary tables. Genes are given as human symbols even where the study used another organism, and not in the table's order.

Genes (705): A2M, ABAT, ABHD10, ACAA2, ACADM, ACADSB, ACADVL, ACAT1, ACIN1, ACO2, ACOT2, ACTA2, ACTB, ACTBL2, ACTC1, ACTG1, ACTL6A, ACTN1, ACTN4, ACTR2, ACTR3, ADD1, AGMAT, AGRN, AHNAK, AIF1, AIF1L, AIFM1, AIMP2, AK1, AK2, AK3, AKR1A1, AKR7A2, ALB, ALDH1A1, ALDH2, ALDH4A1, ALDH6A1, ALDH7A1, ALDOA, ALDOB, AMBP, ANKFY1, ANPEP, ANXA1, ANXA2, ANXA4, ANXA5, ANXA6, AP2A1, AP2B1, APCS, APMAP, APOA1, APOE, APOL2, AQP1, ARF1, ARF6, ARHGDIB, ARL8B, ARPC1A, ARPC1B, ARPC2, ARPC5, ASAH1, ATL3, ATP1A1, ATP1A2, ATP1B1, ATP5F1A, ATP5F1B, ATP5F1C, ATP5F1D, ATP5MF, ATP5MG, ATP5MK, ATP5PB, ATP5PD, ATP6V1A, ATP6V1B2, B2M, BANF1, BCAM, BCAP31, BLVRB, BST1, BST2, C1QBP, C4A, C4B, CA1, CA2, CALD1, CALR, CAMK2D, CANX, CAP1, CAPZA1, CAPZA2, CAPZB, CAT, CAV1, CAVIN1, CBR1, CBX1, CBX3, CCT2, CCT6A, CCT7, CCT8, CD34, CD74, CD81, CD9, CD99, CDC42, CDH13, CFL1, CGNL1, CIRBP, CKAP4, CLIC1, CLIC4, CLIC5, CLTC, CLU, CNN1, CNN3, COL18A1, COL4A1, COL4A2, COL4A4, COL6A1, COL6A2, COL6A3, COPE, COQ9, COX5B, COXFA4, CRB2, CRIP2, CRYAB, CRYZ, CSRP1, CSRP2, CTSB, CTSD, CTSZ, CTTN, CYB5A, CYB5B, CYB5R3, CYC1, DAG1, DARS1, DAZAP1, DBN1, DCTN2, DDAH2, DDN, DDOST, DECR1, DHRS4, DHTKD1, DIABLO, DLAT, DLD, DLST, DNASE1L1, DPEP1, DPT, DUT, DYNC1I2, DYNC1LI2, DYNLL1, ECH1, ECHS1, ECI1, EEF1A1, EEF1A2, EEF1B2, EEF1D, EEF1G, EEF2, EFHD1, EFNB1, EHD1, EHD3, EIF2S1, EIF3F, EIF3I, EIF4A2, ELAVL1, EMCN, EMD, EMILIN1, ENDOD1, ENG, ENO1, ENPEP, EPB41L2, EPB41L5, EPHX1, ERAP1, ERGIC1, ERH, ERLIN2, ESAM, ESYT1, ETFA, ETFB, ETFDH, ETHE1, EVA1B, EZR, F3, FAHD1, FAM162A, FAM3C, FERMT2, FGA, FGB, FGG, FH, FHL1, FHL2, FKBP1A, FLG2, FLNA, FLNB, FLOT1, FLOT2, FN1, FSCN1, FXYD1, GANAB, GAPDH, GATD3, GATM, GDI2, GGT1, GGT5, GIMAP1, GLIPR2, GLS, GLUD1, GLYAT, GNA14, GNAI2, GNAO1, GNB1, GNB2, GNG12, GOLIM4, GOT2, GPD2, GPI, GPX1, GPX3, GRPEL1, GSN, GSR, GSTK1, GSTM2, GSTP1, GYPC, H2AC4, H2BC13, H2BC21, H3-3A, H4C1, HADH, HADHA, HADHB, HBA1, HBB, HBD, HBG1, HEBP1, HIBADH, HINT2, HK1, HLA-A, HLA-B, HLA-C, HLA-DPB1, HLA-DRA, HLA-DRB1, HMGCL, HNRNPA0, HNRNPA1, HNRNPA2B1, HNRNPA3, HNRNPC, HNRNPD, HNRNPDL, HNRNPF, HNRNPH1, HNRNPH2, HNRNPH3, HNRNPK, HNRNPL, HNRNPM, HNRNPR, HOGA1, HPR, HRNR, HSD17B10, HSD17B4, HSDL2, HSP90AA1, HSP90AB1, HSP90B1, HSPA12A, HSPA1A, HSPA5, HSPA6, HSPA8, HSPA9, HSPB1, HSPD1, HSPE1, HSPG2, HYOU1, ICAM1, IDH1, IDH2, IDH3A, IFITM2, ILK, IMMT, INF2, IQGAP1, IQGAP2, ISOC2, ITGA1, ITGA2, ITGA3, ITGA8, ITGAV, ITGB1, ITGB3, ITGB5, ITIH5, JCHAIN, JUP, KCTD12, KHSRP, KIRREL1, KRT1, KRT10, KRT13, KRT14, KRT16, KRT18, KRT2, KRT27, KRT3, KRT33B, KRT4, KRT5, KRT6A, KRT6B, KRT6C, KRT81, KRT82, KRT85, KRT9, KTN1, LAMA5, LAMB2, LAMC1, LAMP1, LAMTOR1, LAMTOR2, LANCL1, LASP1, LDHA, LDHB, LEMD2, LGALS1, LGALS3BP, LIMS1, LIMS2, LIN7C, LMNA, LMNB1, LMNB2, LMO7, LPP, LRPPRC, LTA4H, LUM, M6PR, MAGI2, MAL2, MATR3, MCAM, MDH2, MECP2, MFGE8, MICA, MICOS13, MLEC, MMAB, MME, MSN, MT-CO2, MTCH2, MTX1, MTX2, MVP, MYH10, MYH9, MYL12B, MYL6, MYO1A, MYO1C, MYOZ1, NAA38, NAPA, NDRG1, NDUFA5, NDUFS1, NDUFS3, NDUFS8, NEBL, NES, NHERF1, NHERF2, NID1, NID2, NIPSNAP3A, NME3, NPHS1, NPHS2, NPM1, NPNT, NRAS, NUCLEOLIN, NUDT21, NUMA1, OXCT1, P4HB, PA2G4, PALLD, PALM, PALM2AKAP2, PALS1, PAPLN, PARVA, PAWR, PBX1, PC, PCCA, PCK2, PCYOX1, PDGFRB, PDHB, PDIA3, PDIA6, PDLIM1, PDLIM2, PDLIM5, PDLIM7, PEBP1, PECAM1, PFN1, PGAM1, PGK1, PGRMC1, PGRMC2, PHB1, PHB2, PHF5A, PICALM, PITPNA, PLA2R1, PLEC, PLP2, PLS3, PLSCR1, PML, PODXL, POLR2E, POSTN, POTEF, PPA2, PPIA, PPIB, PPP1CA, PPP1CB, PPP2R1A, PPT1, PRDX1, PRDX2, PRDX3, PRDX4, PRDX5, PRDX6, PRKAR1A, PRKAR2A, PRKCSH, PRPF19, PSMA2, PSMA3, PSMA5, PSMA6, PSMA7, PSMB1, PSMB3, PSMB4, PSMB9, PSMC2, PSMC3, PSME1, PSME2, PTBP1, PTPRO, PURA, PURB, QDPR, RAB10, RAB11B, RAB14, RAB18, RAB1A, RAB1B, RAB21, RAB2A, RAB4B, RAB5A, RAB5B, RAB5C, RAB6A, RAB7A, RAC2, RAI14, RALA, RALB, RAP1A, RAP1B, RBP4, RCN2, RDH13, RDX, RHOB, RIDA, RNH1, RNPEP, RPA2, RPL11, RPL9, RPLP0, RPLP1, RPN1, RPS21, RPS27A, RPS3, RPSA, RRAS, RRAS2, RRBP1, RSU1, RTCB, RTN4, RTRAF, S100A11, S100A8, S100A9, SBSPON, SCAMP1, SCAMP3, SDCBP, SDF2L1, SDHA, SDHB, SEC22B, SEMG1, SEPTIN10, SEPTIN11, SEPTIN7, SERPINA1, SERPINA3, SERPINC1, SERPINH1, SF3B2, SFPQ, SFXN1, SIAE, SLC25A11, SLC25A13, SLC25A5, SND1, SNRPD3, SNRPF, SNU13, SOD1, SOD2, SPR, SPTAN1, SPTBN1, SQOR, SRPRB, SRSF1, SRSF2, SRSF7, SSB, SSBP1, SSR1, ST13, STOM, STOML2, STX7, SUCLG1, SUCLG2, SUMF2, SUN2, SUSD2, SYNPO, SYNPO2, SYPL1, TAGLN, TAGLN2, TALDO1, TCP1, TGFB1I1, TGFBI, TGM2, TGOLN2, TIMM50, TINAG, TINAGL1, TJP1, TJP2, TKT, TLN1, TMED10, TMED9, TMEM109, TMOD3, TMPO, TMX1, TNC, TNS1, TNS2, TOM1L2, TOMM22, TOR1AIP1, TPI1, TPM1, TPM2, TPM3, TPM4, TPP1, TRAP1, TRIM28, TSPAN4, TSPAN9, TTLL3, TTR, TUBA1B, TUBA1C, TUBA4A, TUBB, TUBB4B, TUFM, TXNDC5, UBA1, UGGT1, UMOD, UQCRC1, UQCRC2, UQCRFS1, UTRN, VAMP2, VAMP5, VAPA, VAT1, VCL, VCP, VDAC1, VDAC2, VDAC3, VIM, VPS26A, VTI1A, VTN, VWA1, WARS1, WDR1, XRCC5, YBX1, YES1, YWHAB, YWHAE, YWHAG, YWHAH, YWHAQ, YWHAZ, ZFP3, ZNF185, ZYX
Column: 1477-5956-11-13-S4.xls-All_protein_IDs-Gene_symbol
Caption: of 75 sections defined by Mw and pI range (Figure 1, see Additional file **4**)  Additional file 4Lists of proteins identified in each of the 15 fractions prepared by 1-D pre-fractionation of glomerular proteins. Proteins identified in each of the 15 slices (fractions) of 1-D SDS-PAGE gel using Mascot are reported in a corresponding worksheet  Click here for file

Genes (1425): AASS, ABAT, ABCF1, ABHD10, ABHD11, ABHD14B, ABLIM2, ACAA1, ACAA2, ACAD8, ACADM, ACADS, ACADSB, ACADVL, ACAT1, ACAT2, ACBD3, ACIN1, ACO1, ACO2, ACOT2, ACOT9, ACP1, ACSF2, ACSL3, ACSL4, ACSL5, ACSM2B, ACTA1, ACTA2, ACTB, ACTBL2, ACTC1, ACTG1, ACTL6A, ACTN1, ACTN4, ACTR1A, ACTR1B, ACTR2, ACTR3, ACTR3B, ADAR, ADD1, ADGRF5, ADGRL4, ADH5, ADPRH, AFDN, AGFG1, AGMAT, AGRN, AGT, AHCY, AHNAK, AIF1, AIF1L, AIFM1, AIMP2, AIP, AK2, AK3, AK4, AKAP12, AKR1A1, AKR1B1, AKR7A2, ALAD, ALB, ALDH1A1, ALDH1A2, ALDH1B1, ALDH2, ALDH4A1, ALDH6A1, ALDH7A1, ALDH9A1, ALDOA, ALDOB, AMBP, AMN, ANGPTL6, ANK3, ANKFY1, ANKRD54, ANPEP, ANXA1, ANXA11, ANXA2, ANXA4, ANXA5, ANXA6, ANXA7, AP1B1, AP2A1, AP2B1, AP2S1, APCS, APMAP, APOA1, APOA4, APOC3, APOD, APOE, APOF, APOH, APOL2, APP, APPL2, AQP1, ARF1, ARF6, ARHGAP1, ARHGDIA, ARHGDIB, ARL2, ARL8B, ARPC1A, ARPC1B, ARPC2, ARPC3, ARPC5, ARPC5L, ASAH1, ASPH, ASS1, ATAD1, ATIC, ATL3, ATP1A1, ATP1A2, ATP1B1, ATP5F1A, ATP5F1B, ATP5F1C, ATP5F1D, ATP5MF, ATP5MG, ATP5MK, ATP5PB, ATP5PD, ATP5PO, ATP6V0D1, ATP6V1A, ATP6V1B2, ATP6V1E1, AUH, BABAM1, BACC1, BANF1, BASP1, BCAM, BCAP31, BCAS2, BCKDHA, BCL2L13, BDH1, BDH2, BGN, BKGD, BLVRA, BLVRB, BORCS5, BORCS6, BPGM, BST1, BST2, BTN3A2, BTN3A3, BUB3, C1QBP, C3, C3orf38, C4A, C4B, C4BPA, C4BPB, C6orf120, C9, CA1, CA2, CA5B, CACNA1S, CACNA2D1, CALD1, CALM2, CALR, CALU, CAMK2D, CANX, CAP1, CAPN2, CAPNS1, CAPZA1, CAPZA2, CAPZB, CAV1, CAVIN1, CBR1, CBX1, CBX3, CCAR2, CCDC85C, CCT2, CCT3, CCT4, CCT5, CCT6A, CCT7, CCT8, CD109, CD151, CD164, CD200, CD34, CD58, CD59, CD74, CD81, CD9, CD93, CD99, CD99L2, CDC42, CDC42BPA, CDH13, CDH5, CDK5RAP3, CDKN2AIP, CEACAM1, CEP290, CFHR1, CFHR2, CFL1, CGNL1, CHCHD3, CHCHD4, CHMP4B, CIRBP, CKAP4, CKB, CLCC1, CLEC14A, CLEC3B, CLIC1, CLIC2, CLIC4, CLIC5, CLIP1, CLPP, CLTA, CLTB, CLTC, CLU, CLYBL, CMAS, CMPK2, CNN1, CNN2, CNN3, CNOT12, CNPY2, CNTN3, COL12A1, COL18A1, COL1A1, COL1A2, COL4A1, COL4A2, COL4A4, COL4A5, COL6A1, COL6A2, COL6A3, COL7A1, COMMD10, COMMD7, COMMD8, COMT, COPE, COPS5, COPS7A, COPS8, COQ5, COQ9, CORO1A, CORO1B, CORO1C, CORO2B, COX5A, COX5B, COX6B1, COX7A2, COXFA4, CPM, CPN2, CPQ, CPT2, CRB2, CREG1, CRIP2, CRKL, CRYAB, CRYL1, CRYZ, CS, CSNK2A1, CSNK2B, CSRP1, CSRP2, CTBP1, CTNNA1, CTNNB1, CTNND1, CTSB, CTSC, CTSD, CTSL, CTSZ, CTTN, CUTA, CYB5A, CYB5B, CYB5R1, CYB5R3, CYC1, CYCS, DAD1, DAG1, DARS1, DAZAP1, DBN1, DBNL, DBT, DCAF7, DCD, DCPS, DCTN1, DCTN2, DCTN3, DCXR, DDAH2, DDB1, DDOST, DDRGK1, DDX1, DDX17, DDX3X, DDX3Y, DECR1, DES, DGKK, DHRS1, DHRS4, DHTKD1, DIABLO, DLAT, DLST, DMGDH, DNAJB11, DNAJC3, DNASE1L1, DNPEP, DPEP1, DPP6, DPT, DPYSL2, DR1, DSG1, DSTN, DTD1, DUSP3, DUT, DYNC1I2, DYNC1LI1, DYNC1LI2, DYNLL1, DYNLL2, DYNLRB2, DYNLT1, DYNLT3, ECH1, ECHDC2, ECHDC3, ECHS1, ECI1, EEA1, EEF1A1, EEF1A2, EEF1B2, EEF1D, EEF1G, EEF2, EFEMP1, EFHD1, EFHD2, EFNB1, EHD1, EHD3, EHD4, EHHADH, EIF2S1, EIF3F, EIF3H, EIF3I, EIF3K, EIF4A2, EIF5A, EIF6, ELAPOR2, ELAVL1, ELOB, ELOC, EMC8, EMCN, EMD, EMILIN1, ENDOD1, ENO1, ENPEP, ENTPD5, EPB41L2, EPB41L5, EPDR1, EPHX1, EPN1, EPS15L1, ERAP1, ERGIC1, ERLEC1, ERLIN2, ERP29, ERP44, ESAM, ESYT1, ETFA, ETFB, ETFDH, ETHE1, EVA1B, EVL, EZR, F3, FABP1, FABP3, FABP4, FAH, FAHD1, FAHD2B, FAM162A, FAM167B, FAM169A, FAM177A1, FAM3C, FBL, FBLN1, FBLN5, FBN1, FBP1, FCN1, FCN2, FCN3, FECH, FERMT2, FGA, FGG, FH, FHL1, FHL2, FHL3, FKBP1A, FKBP9, FLG2, FLNA, FLNB, FLOT1, FLOT2, FLRT3, FLT4, FMN2, FN1, FNBP1L, FSCN1, FTCD, FTH1, FUBP1, FUBP3, FXYD1, FYCO1, FYN, G6PD, GAA, GALK1, GALM, GANAB, GAPDH, GAS2, GATD1, GATD3, GATM, GCDH, GCSH, GDI2, GET3, GGT1, GGT5, GIMAP1, GIMAP5, GIPC1, GLIPR2, GLO1, GLOD4, GLS, GLUD1, GLUD2, GLYAT, GLYATL1, GLYR1, GMFG, GMPPA, GMPS, GNA11, GNA14, GNAI2, GNAI3, GNAO1, GNAS, GNB1, GNB2, GNB4, GNG12, GOLGA3, GOLIM4, GOT2, GPD1, GPD1L, GPD2, GPHN, GPI, GPNMB, GPX1, GPX3, GRB2, GRHPR, GRN, GRPEL1, GSN, GSR, GSS, GSTA3, GSTK1, GSTM1, GSTM2, GSTM3, GSTM4, GSTO1, GSTP1, GSTT1, GUK1, GXYLT1, GYPC, H2AC4, H2BC13, H3-3A, H3C1, H3C13, H4C1, HAAO, HADH, HADHA, HADHB, HAO2, HBA1, HBB, HBD, HBG1, HDGF, HDHD2, HDHD3, HEBP1, HEBP2, HEXB, HIBADH, HIBCH, HINT1, HINT2, HINT3, HIP1, HK1, HLA-A, HLA-B, HLA-C, HLA-DPA1, HLA-DPB1, HLA-DRA, HLA-DRB1, HLA-E, HMGCL, HNRNPA0, HNRNPA1, HNRNPA2B1, HNRNPA3, HNRNPAB, HNRNPC, HNRNPCL1, HNRNPD, HNRNPDL, HNRNPF, HNRNPH1, HNRNPH2, HNRNPH3, HNRNPK, HNRNPL, HNRNPM, HNRNPR, HNRNPU, HNRNPUL2, HOGA1, HP1BP3, HPR, HPRT1, HRAS, HRNR, HSD17B10, HSD17B4, HSD17B8, HSDL2, HSP90AA1, HSP90AB1, HSP90B1, HSPA12A, HSPA12B, HSPA1A, HSPA4, HSPA5, HSPA6, HSPA8, HSPA9, HSPB1, HSPD1, HSPE1, HSPG2, HTATSF1, HTRA1, HTRA2, HYOU1, IBA57, ICAM1, ICAM2, IDH1, IDH2, IDH3A, IFITM2, IFITM3, IGFBP7, IGK, IGSF8, IKBIP, ILF2, ILF3, ILK, IMMT, IMPA1, INF2, IQGAP1, IQGAP2, ISOC2, ITGA1, ITGA2, ITGA3, ITGA5, ITGA6, ITGA8, ITGAV, ITGB1, ITGB3, ITGB5, ITIH5, ITM2B, IVD, JCHAIN, JUP, KANK2, KANK3, KCTD12, KHSRP, KIAA0040, KIRREL1, KLC1, KRT1, KRT10, KRT13, KRT14, KRT15, KRT16, KRT17, KRT18, KRT19, KRT2, KRT20, KRT24, KRT27, KRT3, KRT31, KRT32, KRT33B, KRT34, KRT35, KRT36, KRT4, KRT5, KRT6A, KRT6B, KRT6C, KRT73, KRT78, KRT8, KRT81, KRT82, KRT83, KRT85, KRT9, KTN1, KXD1, LACTB2, LAMA4, LAMA5, LAMB1, LAMB2, LAMC1, LAMP1, LAMTOR1, LAMTOR2, LAMTOR3, LAMTOR4, LANCL1, LAP3, LASP1, LCN2, LCP1, LDHA, LDHB, LDHD, LEMD2, LGALS1, LGALS3, LGALS3BP, LGMN, LIMCH1, LIMS1, LIMS2, LIN7C, LMAN2, LMNA, LMNB1, LMNB2, LMO7, LONP1, LPA, LRP1, LRPPRC, LRRC1, LRRC57, LRRFIP1, LSM12, LSM2, LSP1, LTA4H, LUM, LYPLA1, LYZ, M6PR, MACROH2A1, MAGI2, MAGOH, MAL2, MALSU1, MAN2B2, MAP1B, MAP1S, MAP2K2, MAP4, MAP6, MAPK1, MAPRE1, MARCKS, MARCKSL1, MAT2A, MATR3, MBLAC2, MCAM, MCCC2, MCFD2, MDFIC, MDH1, MDH2, MDP1, MECP2, MECR, MEPCE, MESD, MFAP2, MFAP4, MFGE8, MGST3, MICA, MICOS10, MICOS13, MIF, MLEC, MLF2, MMAB, MME, MMRN2, MOB4, MPHOSPH8, MPRIP, MPST, MRPL39, MRPS22, MRPS27, MSI2, MSLN, MSN, MSRA, MT-CO2, MTCH2, MTHFD2, MTX1, MTX2, MVP, MXRA7, MYCT1, MYDGF, MYH10, MYH11, MYH9, MYL12B, MYL6, MYL9, MYO1A, MYO1B, MYO1C, MYOZ1, NAA38, NACA, NADK2, NAGA, NANS, NAPA, NAPG, NAXE, NDRG1, NDRG2, NDUFA10, NDUFA11, NDUFA5, NDUFAF3, NDUFB10, NDUFB11, NDUFB9, NDUFS1, NDUFS2, NDUFS3, NDUFS8, NDUFV1, NDUFV2, NEBL, NECTIN2, NES, NFS1, NFU1, NHERF1, NHERF2, NID1, NID2, NIF3L1, NIPSNAP2, NIPSNAP3A, NIT1, NIT2, NME3, NONO, NOX4, NPHS1, NPHS2, NPM1, NPNT, NRAS, NRIP2, NSF, NT5E, NUBPL, NUCLEOLIN, NUDT21, NUDT6, NUMA1, NUP54, NUTF2, OAT, OCIAD1, OGDH, OMD, OPA1, ORM1, ORM2, OTUB1, OXCT1, P4HB, PA2G4, PAFAH1B1, PAFAH1B2, PALLD, PALM, PALM2AKAP2, PALS1, PAPLN, PARD3B, PARK7, PARVA, PAWR, PBX1, PBX3, PC, PCBP1, PCBP2, PCCA, PCCB, PCK2, PCMT1, PCNA, PCYOX1, PDCD10, PDCD6, PDCD6IP, PDE12, PDGFRB, PDHA1, PDHB, PDHX, PDIA3, PDIA4, PDIA6, PDLIM1, PDLIM2, PDLIM5, PDLIM7, PDP1, PDPR, PDZK1, PEA15, PEBP1, PECAM1, PEPD, PFDN2, PFDN5, PFN1, PFN2, PGAM1, PGK1, PGLS, PGM2, PGRMC1, PGRMC2, PHB1, PHB2, PHF5A, PHGDH, PICALM, PITPNA, PKM, PKP4, PLA2R1, PLD3, PLEC, PLP2, PLPBP, PLPP1, PLS3, PLSCR1, PLSCR3, PLXNB2, PML, PMPCB, PNMA1, PNP, PODXL, POFUT1, POGLUT3, POLR2C, POLR2D, POLR2E, POLR2G, POLR2H, POSTN, POTEE, POTEF, PPA2, PPIA, PPIB, PPM1F, PPP1CA, PPP1CB, PPP1CC, PPP1R12C, PPP2R1A, PPP2R2A, PPT1, PRCP, PRDX1, PRDX2, PRDX3, PRDX4, PRDX5, PRDX6, PRELP, PRKAR1A, PRKAR2A, PRKAR2B, PRKCSH, PRNP, PROS1, PRPF19, PRPS1, PRPS2, PRX, PSAP, PSIP1, PSMA1, PSMA2, PSMA3, PSMA4, PSMA5, PSMA6, PSMA7, PSMA8, PSMB1, PSMB10, PSMB2, PSMB3, PSMB4, PSMB5, PSMB7, PSMB8, PSMB9, PSMC2, PSMC3, PSMC4, PSMC5, PSMC6, PSMD10, PSMD11, PSMD14, PSMD4, PSMD8, PSME1, PSME2, PSPC1, PTBP1, PTGDS, PTGES2, PTGES3, PTGR3, PTPRO, PURA, PURB, QDPR, RAB10, RAB11B, RAB11FIP5, RAB14, RAB18, RAB1A, RAB1B, RAB21, RAB2A, RAB31, RAB4B, RAB5A, RAB5B, RAB5C, RAB6A, RAB6C, RAB7A, RABEP2, RABL3, RAC2, RACK1, RAD23B, RAE1, RAI14, RALA, RALB, RAMP3, RAN, RANBP3, RAP1A, RAP1B, RAP2A, RAP2B, RARS1, RASSF8, RBBP4, RBM4, RBP4, RCC1, RCN1, RCN2, RDH13, REEP5, RFTN1, RHOA, RHOB, RIDA, RMDN1, RMDN3, RNH1, RNPEP, RO60, RPA2, RPL11, RPL15, RPL3, RPL30, RPL8, RPL9, RPLP0, RPLP1, RPLP2, RPN1, RPN2, RPRD1B, RPS12, RPS15A, RPS21, RPS27A, RPS3, RPS3A, RPS5, RPSA, RRAS, RRAS2, RRBP1, RSU1, RTCB, RTN3, RTN4, RTRAF, RUVBL1, S100A11, S100A16, S100A7, S100A8, S100A9, SAE1, SAMM50, SARS2, SBSPON, SCAMP1, SCAMP3, SCFD1, SCP2, SDC2, SDCBP, SDF2L1, SDHA, SDHB, SDR39U1, SEC13, SEC22B, SEC23A, SEC61B, SELENBP1, SELENOF, SELENOP, SEMG1, SEPTIN10, SEPTIN11, SEPTIN7, SEPTIN8, SEPTIN9, SERPINA1, SERPINA3, SERPINB1, SERPINB6, SERPINC1, SERPINH1, SET, SF3A1, SF3A3, SF3B2, SFPQ, SFXN1, SFXN3, SGTA, SH3BGRL, SH3BGRL2, SH3BGRL3, SHANK3, SIAE, SIRPA, SIRT3, SKIC8, SKP1, SLC25A11, SLC25A13, SLC25A24, SLC25A5, SLC3A2, SLC44A2, SLMAP, SMARCD2, SMC1A, SNAP23, SNCA, SND1, SNRPA1, SNRPD3, SNRPE, SNRPF, SNTA1, SNTB2, SNU13, SNX18, SOD1, SOD2, SOD3, SORBS1, SORBS2, SORBS3, SORT1, SP1, SP100, SPARC, SPR, SPRYD4, SPRYD7, SPTAN1, SPTBN1, SQOR, SRPRB, SRSF1, SRSF2, SRSF7, SSB, SSBP1, SSR1, SSR4, ST13, STIP1, STOM, STOML2, STRAP, STX10, STX11, STX12, STX2, STX4, STX7, STXBP1, STXBP2, SUCLA2, SUCLG1, SUCLG2, SULT1A1, SUMF1, SUMF2, SUMO2, SUN2, SUOX, SUSD2, SYNJ2BP, SYNPO, SYNPO2, SYPL1, SYT5, TAF15, TAGLN, TAGLN2, TALDO1, TARDBP, TBCB, TCP1, TERF2IP, TF, TGFB1, TGFB1I1, TGFBI, TGM2, TGOLN2, THBS1, THEM4, THSD7A, THTPA, TIAL1, TIMM50, TIMP2, TINAG, TINAGL1, TJP1, TJP2, TKFC, TLN1, TMED10, TMED7, TMED9, TMEM109, TMOD1, TMOD2, TMOD3, TMPO, TMX1, TNC, TNS1, TNS2, TNS3, TOLLIP, TOM1, TOM1L2, TOMM22, TOMM40, TOMM70, TOP1, TOR1A, TOR1AIP1, TPD52, TPD52L2, TPI1, TPM1, TPM2, TPM3, TPM4, TPP1, TPR, TPT1, TRAP1, TRAPPC2L, TRIM21, TRIM28, TRIM3, TRIOBP, TRIP6, TSKU, TSLIG3B, TSNAX, TSPAN4, TSPAN7, TSPAN9, TST, TTLL3, TUBA1A, TUBA1B, TUBA1C, TUBA4A, TUBB, TUBB2A, TUBB3, TUBB4B, TUFM, TWF2, TXN, TXNDC12, TXNDC5, TXNL1, TXNRD1, TXNRD2, TYMP, TYRO3, UBA1, UBE2N, UBE2V1, UBQLN4, UBXN1, UCHL1, UGGT1, UGP2, UMOD, UQCC3, UQCRC1, UQCRC2, UQCRFS1, UQCRQ, USO1, UTRN, VAMP2, VAMP3, VAMP5, VAPA, VAPB, VASN, VASP, VAT1, VCL, VCP, VDAC1, VDAC2, VDAC3, VIM, VPS26A, VPS29, VTI1A, VTN, VWA1, WARS1, WASHC1, WASHC3, WDR1, WDR5, WDR82, WFS1, XRCC5, XRCC6, YBX1, YBX3, YES1, YWHAB, YWHAE, YWHAG, YWHAH, YWHAQ, YWHAZ, ZBTB1, ZFP3, ZNF185, ZYX
Column: 1477-5956-11-13-S2.xls-Total_Protein_IDs-Gene_symbol
Caption: summarized in Table 1 (for details of protein IDs by Mascot, see Additional file **2**)  Additional file 2High-confidence, non-redundant dataset of proteins identified in human kidney glomerulus. Proteins were identified using Mascot version 2.2.01 searching against the IPI_human protein sequence database (version 3.70), and reported by integrating all the results of 90 fractions prepared by 1-D and 2-D pre-fractionation of 2 mg of protein extracted from a highly purified preparation of normal human kidney glomerulus. See Additional file 1 and the Methods section for details  Click here for file

Genes (1377): AASS, ABAT, ABCF1, ABHD10, ABHD11, ABHD14B, ABLIM2, ACAA1, ACAA2, ACAD8, ACADM, ACADS, ACADSB, ACADVL, ACAT1, ACAT2, ACBD3, ACO1, ACO2, ACOT2, ACOT9, ACP1, ACSF2, ACSL3, ACSL4, ACSL5, ACSM2B, ACTA1, ACTA2, ACTB, ACTBL2, ACTC1, ACTG1, ACTL6A, ACTN1, ACTN4, ACTR1A, ACTR1B, ACTR2, ACTR3, ACTR3B, ADAR, ADD1, ADGRF5, ADGRL4, ADH5, ADPRH, AFDN, AGFG1, AGMAT, AGRN, AGT, AHCY, AHNAK, AIF1, AIF1L, AIFM1, AIP, AK2, AK3, AK4, AKAP12, AKR1A1, AKR1B1, AKR7A2, ALAD, ALB, ALDH1A1, ALDH1A2, ALDH1B1, ALDH2, ALDH4A1, ALDH6A1, ALDH7A1, ALDH9A1, ALDOA, ALDOB, AMBP, AMN, ANGPTL6, ANK3, ANKRD54, ANXA1, ANXA11, ANXA2, ANXA4, ANXA5, ANXA6, ANXA7, AP1B1, AP2B1, AP2S1, APCS, APMAP, APOA1, APOA4, APOC3, APOD, APOE, APOF, APOH, APOL2, APP, APPL2, AQP1, ARF1, ARHGAP1, ARHGDIA, ARHGDIB, ARL2, ARPC1A, ARPC1B, ARPC2, ARPC3, ARPC5, ARPC5L, ASAH1, ASPH, ASS1, ATAD1, ATIC, ATL3, ATP1A1, ATP1A2, ATP1B1, ATP5F1A, ATP5F1B, ATP5F1C, ATP5F1D, ATP5MF, ATP5MK, ATP5PB, ATP5PD, ATP5PO, ATP6V0D1, ATP6V1A, ATP6V1B2, ATP6V1E1, AUH, B2M, BABAM1, BACC1, BANF1, BASP1, BCAM, BCAP31, BCAS2, BCKDHA, BCL2L13, BDH1, BDH2, BGN, BKGD, BLVRA, BLVRB, BORCS5, BORCS6, BPGM, BST1, BST2, BTN3A2, BTN3A3, BUB3, C1QBP, C3, C3orf38, C4A, C4B, C4BPA, C4BPB, C6orf120, C9, CA1, CA2, CA5B, CACNA1S, CACNA2D1, CALD1, CALM2, CALR, CALU, CAMK2D, CANX, CAP1, CAPN2, CAPNS1, CAPZA1, CAPZA2, CAPZB, CAT, CAV1, CAVIN1, CBR1, CBX1, CBX3, CCAR2, CCDC85C, CCT2, CCT3, CCT4, CCT5, CCT6A, CCT7, CCT8, CD109, CD151, CD164, CD200, CD34, CD58, CD59, CD74, CD81, CD93, CD99, CD99L2, CDC42, CDC42BPA, CDH13, CDH5, CDK5RAP3, CDKN2AIP, CEACAM1, CEP290, CFHR1, CFHR2, CFL1, CHCHD3, CHCHD4, CHMP4B, CIRBP, CKAP4, CKB, CLCC1, CLEC14A, CLEC3B, CLIC1, CLIC2, CLIC4, CLIC5, CLIP1, CLPP, CLTA, CLTB, CLTC, CLU, CLYBL, CMAS, CMPK2, CNN1, CNN2, CNN3, CNOT12, CNPY2, CNTN3, COL12A1, COL18A1, COL1A1, COL1A2, COL4A1, COL4A2, COL4A4, COL4A5, COL6A1, COL6A2, COL6A3, COL7A1, COMMD10, COMMD7, COMMD8, COMT, COPE, COPS5, COPS7A, COPS8, COQ5, COQ9, CORO1A, CORO1B, CORO1C, CORO2B, COX5A, COX5B, COX6B1, COX7A2, CPM, CPN2, CPQ, CPT2, CRB2, CREG1, CRIP2, CRKL, CRYAB, CRYL1, CRYZ, CS, CSNK2A1, CSNK2B, CSRP1, CTBP1, CTNNA1, CTNNB1, CTNND1, CTSB, CTSC, CTSD, CTSL, CTSZ, CTTN, CUTA, CYB5A, CYB5B, CYB5R1, CYB5R3, CYC1, CYCS, DAD1, DAG1, DARS1, DAZAP1, DBN1, DBNL, DBT, DCAF7, DCD, DCPS, DCTN1, DCTN2, DCTN3, DCXR, DDAH2, DDB1, DDN, DDRGK1, DDX1, DDX17, DDX3X, DDX3Y, DECR1, DES, DGKK, DHRS1, DHRS4, DHTKD1, DIABLO, DLAT, DLD, DLST, DMGDH, DNAJB11, DNAJC3, DNPEP, DPEP1, DPP6, DPT, DPYSL2, DR1, DSG1, DSTN, DTD1, DUSP3, DUT, DYNC1I2, DYNC1LI1, DYNC1LI2, DYNLL1, DYNLL2, DYNLRB2, DYNLT1, DYNLT3, ECH1, ECHDC2, ECHDC3, ECHS1, ECI1, EEA1, EEF1A1, EEF1A2, EEF1B2, EEF1D, EEF1G, EEF2, EFEMP1, EFHD1, EFHD2, EFNB1, EHD1, EHD3, EHD4, EHHADH, EIF2S1, EIF3F, EIF3H, EIF3K, EIF5A, EIF6, ELAPOR2, ELAVL1, ELOB, ELOC, EMC8, EMCN, EMD, EMILIN1, ENDOD1, ENO1, ENPEP, ENTPD5, EPB41L2, EPDR1, EPN1, EPS15L1, ERLEC1, ERLIN2, ERP29, ERP44, ESAM, ESYT1, ETFA, ETFB, ETFDH, ETHE1, EVA1B, EVL, EZR, F3, FABP1, FABP3, FABP4, FAH, FAHD1, FAHD2B, FAM167B, FAM169A, FAM177A1, FAM3C, FBL, FBLN1, FBLN5, FBN1, FBP1, FCN1, FCN2, FCN3, FECH, FGA, FGB, FGG, FH, FHL1, FHL2, FHL3, FKBP9, FLG2, FLNA, FLNB, FLOT1, FLRT3, FLT4, FMN2, FN1, FNBP1L, FSCN1, FTCD, FTH1, FUBP1, FUBP3, FYCO1, FYN, G6PD, GAA, GALK1, GALM, GANAB, GAPDH, GAS2, GATD1, GATD3, GATM, GCDH, GCSH, GDI2, GET3, GGT1, GGT5, GIMAP1, GIMAP5, GIPC1, GLO1, GLOD4, GLS, GLUD1, GLUD2, GLYAT, GLYATL1, GLYR1, GMFG, GMPPA, GMPS, GNA11, GNAI2, GNAI3, GNAS, GNB1, GNB2, GNB4, GNG12, GOLGA3, GOLIM4, GOT2, GPD1, GPD1L, GPD2, GPHN, GPI, GPNMB, GPX1, GPX3, GRB2, GRHPR, GRN, GRPEL1, GSN, GSR, GSS, GSTA3, GSTK1, GSTM1, GSTM2, GSTM3, GSTM4, GSTO1, GSTP1, GSTT1, GUK1, GXYLT1, GYPC, H2AC18, H2AC4, H2BC13, H2BC21, H3-3A, H3C1, H3C13, H4C1, H4C9, HAAO, HADH, HADHA, HADHB, HAO2, HBA1, HBB, HBD, HBG1, HDGF, HDHD2, HDHD3, HEBP1, HEBP2, HEXB, HIBADH, HIBCH, HIGD1A, HINT1, HINT2, HINT3, HIP1, HK1, HLA-A, HLA-B, HLA-C, HLA-DPA1, HLA-DPB1, HLA-DRA, HLA-DRB1, HLA-E, HMGCL, HNRNPA0, HNRNPA1, HNRNPA2B1, HNRNPA3, HNRNPAB, HNRNPC, HNRNPCL1, HNRNPD, HNRNPDL, HNRNPF, HNRNPH1, HNRNPH2, HNRNPH3, HNRNPK, HNRNPL, HNRNPM, HNRNPR, HNRNPU, HNRNPUL2, HOGA1, HP1BP3, HPRT1, HRAS, HRNR, HSD17B10, HSD17B4, HSD17B8, HSDL2, HSP90AA1, HSP90AB1, HSP90B1, HSPA12A, HSPA12B, HSPA1A, HSPA4, HSPA5, HSPA8, HSPA9, HSPB1, HSPD1, HSPG2, HTATSF1, HTRA1, HTRA2, HYOU1, IBA57, ICAM1, ICAM2, IDH1, IDH2, IDH3A, IFITM2, IFITM3, IGFBP7, IGK, IGSF8, IKBIP, ILF2, ILF3, ILK, IMMT, IMPA1, INF2, IQGAP1, IQGAP2, ISOC2, ITGA1, ITGA2, ITGA3, ITGA5, ITGA6, ITGA8, ITGAV, ITGB1, ITGB3, ITGB5, ITIH5, ITM2B, IVD, JCHAIN, JUP, KANK2, KANK3, KCTD12, KHSRP, KIAA0040, KIRREL1, KLC1, KRT1, KRT10, KRT13, KRT14, KRT15, KRT16, KRT17, KRT18, KRT19, KRT2, KRT20, KRT24, KRT27, KRT3, KRT31, KRT32, KRT33B, KRT34, KRT35, KRT36, KRT4, KRT5, KRT6A, KRT6B, KRT6C, KRT73, KRT78, KRT8, KRT81, KRT82, KRT83, KRT85, KRT9, KTN1, KXD1, LACTB2, LAMA4, LAMA5, LAMB1, LAMB2, LAMC1, LAMP1, LAMTOR1, LAMTOR2, LAMTOR3, LAMTOR4, LAP3, LASP1, LCN2, LCP1, LDHA, LDHB, LDHD, LGALS1, LGALS3, LGALS3BP, LGMN, LIMCH1, LIMS1, LIMS2, LIN7C, LMAN2, LMNA, LMNB1, LMNB2, LMO7, LONP1, LPA, LPP, LRP1, LRPPRC, LRRC1, LRRC57, LRRFIP1, LSM12, LSM2, LSP1, LTA4H, LUM, LYPLA1, LYZ, M6PR, MACROH2A1, MAGI2, MAGOH, MAL2, MALSU1, MAN2B2, MAP1B, MAP1S, MAP2K2, MAP4, MAP6, MAPK1, MAPRE1, MARCKS, MARCKSL1, MAT2A, MATR3, MBLAC2, MCCC2, MCFD2, MDFIC, MDH1, MDH2, MDP1, MECP2, MECR, MEPCE, MESD, MFAP2, MFAP4, MFGE8, MGST3, MICA, MICOS10, MICOS13, MIF, MLEC, MLF2, MMAB, MME, MMRN2, MOB4, MPHOSPH8, MPRIP, MPST, MRPL39, MRPS22, MRPS27, MSI2, MSLN, MSN, MSRA, MT-CO2, MTCH2, MTHFD2, MTX1, MTX2, MVP, MXRA7, MYCT1, MYDGF, MYH10, MYH11, MYH9, MYL12B, MYL6, MYL9, MYO1B, MYO1C, MYOZ1, NAA38, NACA, NADK2, NAGA, NANS, NAPA, NAPG, NAXE, NDRG1, NDRG2, NDUFA10, NDUFA11, NDUFA5, NDUFAF3, NDUFB10, NDUFB11, NDUFB9, NDUFS1, NDUFS2, NDUFS3, NDUFS8, NDUFV1, NDUFV2, NEBL, NECTIN2, NES, NFS1, NFU1, NHERF1, NHERF2, NID1, NID2, NIF3L1, NIPSNAP2, NIPSNAP3A, NIT1, NIT2, NME3, NONO, NOX4, NPHS1, NPHS2, NPM1, NPNT, NRAS, NRIP2, NSF, NT5E, NUBPL, NUCLEOLIN, NUDT21, NUDT6, NUP54, NUTF2, OAT, OCIAD1, OGDH, OGN, OMD, OPA1, ORM1, ORM2, OTUB1, OXCT1, P4HB, PA2G4, PAFAH1B1, PAFAH1B2, PALLD, PALM, PALM2AKAP2, PALS1, PAPLN, PARD3B, PARK7, PARVA, PAWR, PBX1, PBX3, PC, PCBP1, PCBP2, PCCA, PCCB, PCK2, PCMT1, PCNA, PCYOX1, PDCD10, PDCD6, PDCD6IP, PDE12, PDGFRB, PDHA1, PDHB, PDHX, PDIA3, PDIA4, PDIA6, PDLIM1, PDLIM2, PDLIM5, PDLIM7, PDP1, PDPR, PDZK1, PEA15, PEBP1, PECAM1, PEPD, PFDN2, PFDN5, PFN1, PFN2, PGAM1, PGK1, PGLS, PGM2, PGRMC1, PGRMC2, PHB1, PHB2, PHGDH, PIP, PITPNA, PKM, PKP4, PLA2R1, PLD3, PLEC, PLP2, PLPBP, PLPP1, PLS3, PLSCR3, PLXNB2, PML, PMPCB, PNMA1, PNP, PODXL, POFUT1, POGLUT3, POLR2C, POLR2D, POLR2E, POLR2G, POLR2H, POSTN, POTEE, POTEF, PPA2, PPIA, PPIB, PPM1F, PPP1CA, PPP1CB, PPP1CC, PPP1R12C, PPP2R1A, PPP2R2A, PPT1, PRCP, PRDX1, PRDX2, PRDX3, PRDX4, PRDX5, PRDX6, PRELP, PRKAR2A, PRKAR2B, PRKCSH, PRNP, PROS1, PRPF19, PRPS1, PRPS2, PRX, PSAP, PSIP1, PSMA1, PSMA2, PSMA3, PSMA4, PSMA5, PSMA6, PSMA7, PSMA8, PSMB1, PSMB10, PSMB2, PSMB3, PSMB4, PSMB5, PSMB7, PSMB8, PSMB9, PSMC2, PSMC4, PSMC5, PSMC6, PSMD10, PSMD11, PSMD14, PSMD4, PSMD8, PSME1, PSME2, PSPC1, PTBP1, PTGDS, PTGES2, PTGES3, PTGR3, PTPRO, PURA, QDPR, RAB10, RAB11B, RAB11FIP5, RAB14, RAB18, RAB1A, RAB1B, RAB21, RAB2A, RAB31, RAB5A, RAB5B, RAB5C, RAB6A, RAB6C, RAB7A, RABEP2, RABL3, RAC2, RACK1, RAD23B, RAE1, RAI14, RALA, RALB, RAMP3, RAN, RANBP3, RAP1A, RAP1B, RAP2A, RAP2B, RARS1, RASSF8, RBBP4, RBM4, RBP4, RCC1, RCN1, RCN2, RDH13, RDX, REEP5, RFTN1, RHOA, RHOB, RIDA, RMDN1, RMDN3, RNH1, RO60, RPL11, RPL15, RPL3, RPL30, RPL8, RPL9, RPLP0, RPLP1, RPLP2, RPN1, RPN2, RPRD1B, RPS12, RPS15A, RPS21, RPS27A, RPS3, RPS3A, RPS5, RPSA, RRAS, RRAS2, RRBP1, RSU1, RTCB, RTN3, RTN4, RTRAF, RUVBL1, S100A11, S100A16, S100A7, S100A8, S100A9, SAE1, SAMM50, SARS2, SBSPON, SCAMP3, SCFD1, SCP2, SDC2, SDCBP, SDF2L1, SDHA, SDHB, SDR39U1, SEC13, SEC22B, SEC23A, SEC61B, SELENBP1, SELENOF, SELENOP, SEPTIN10, SEPTIN11, SEPTIN7, SEPTIN8, SEPTIN9, SERPINA1, SERPINA3, SERPINB1, SERPINB6, SERPINC1, SERPINH1, SET, SF3A1, SF3A3, SFPQ, SFXN1, SFXN3, SGTA, SH3BGRL, SH3BGRL2, SH3BGRL3, SHANK3, SIAE, SIRPA, SIRT3, SKIC8, SKP1, SLC25A11, SLC25A13, SLC25A24, SLC25A5, SLC3A2, SLC44A2, SLMAP, SMARCD2, SMC1A, SNAP23, SNCA, SND1, SNRPA1, SNRPD3, SNRPE, SNRPF, SNTA1, SNTB2, SNX18, SOD1, SOD2, SOD3, SORBS1, SORBS2, SORBS3, SORT1, SP1, SP100, SPARC, SPR, SPRYD4, SPRYD7, SPTAN1, SPTBN1, SQOR, SRPRB, SRSF7, SSBP1, SSR1, SSR4, ST13, STIP1, STOM, STOML2, STRAP, STX10, STX11, STX12, STX2, STX4, STX7, STXBP1, STXBP2, SUCLA2, SUCLG1, SUCLG2, SULT1A1, SUMF1, SUMF2, SUMO2, SUN2, SUOX, SYNJ2BP, SYNPO, SYPL1, SYT5, TAF15, TAGLN, TAGLN2, TALDO1, TARDBP, TBCB, TCP1, TERF2IP, TF, TGFB1, TGFB1I1, TGFBI, TGM2, TGOLN2, THBS1, THEM4, THSD7A, THTPA, TIAL1, TIMM50, TIMP2, TINAG, TINAGL1, TJP1, TKFC, TLN1, TMED7, TMED9, TMEM109, TMOD1, TMOD2, TMOD3, TMPO, TNC, TNS1, TNS2, TNS3, TOLLIP, TOM1, TOM1L2, TOMM22, TOMM40, TOMM70, TOP1, TOR1A, TOR1AIP1, TPD52, TPD52L2, TPI1, TPM1, TPM2, TPM3, TPM4, TPP1, TPR, TPT1, TRAP1, TRAPPC2L, TRIM21, TRIM28, TRIM3, TRIOBP, TRIP6, TSKU, TSLIG3B, TSNAX, TSPAN4, TSPAN7, TSPAN9, TST, TTLL3, TTR, TUBA1A, TUBA1B, TUBA1C, TUBA4A, TUBB, TUBB2A, TUBB3, TUBB4B, TUFM, TWF2, TXN, TXNDC12, TXNDC5, TXNL1, TXNRD1, TXNRD2, TYMP, TYRO3, UBA1, UBE2N, UBE2V1, UBQLN4, UBXN1, UCHL1, UGP2, UMOD, UQCC3, UQCRC1, UQCRC2, UQCRFS1, UQCRQ, USO1, UTRN, VAMP2, VAMP3, VAMP5, VAPB, VASN, VASP, VAT1, VCL, VCP, VDAC1, VDAC2, VDAC3, VIM, VPS29, VTI1A, VTN, VWA1, WARS1, WASHC1, WASHC3, WDR1, WDR5, WDR82, WFS1, XRCC5, XRCC6, YBX3, YES1, YWHAB, YWHAE, YWHAG, YWHAH, YWHAQ, YWHAZ, ZBTB1, ZNF185, ZYX
Column: 1477-5956-11-13-S5.xls-All_protein_IDs-Gene_symbol
Caption: compiled the proteins identified in this study into a 1-D protein array consisting of 1**5**  Additional file 5List of proteins identified in 5 fractions prepared by 2-D pre-fractionation of glomerular proteins. Proteins identified in each of the 75 fractions prepared by 2-D pre-fractionation are compiled in a worksheet  Click here for file

Paper: PMC3639854
